Source: Rummagene, which extracts columns of genes from supplementary tables. Genes are given as human symbols even where the study used another organism, and not in the table's order.

Genes (69): AASDHPPT, AHNAK, ANKFY1, ANP32B, CALCRL, CASP3, CDC42EP4, CDK6, CDKAL1, CENPV, CNTN1, COX6B1, CRABP1, DCLK1, DPH2, EEF1A2, EPB41, ERGIC1, ESF1, ESYT1, GFRA3, GPRIN1, ITGA6, KAT8, LAMP1, LRPAP1, MCFD2, MIF, MKI67, MT-ND4, MYO19, NCS1, NDUFA13, NDUFA8, NEFL, NES, PACC1, PDCD4, PHAX, PIK3R4, PNMA2, POLR1G, PRSS12, RAB5C, RHOA, RIOK1, RPL36, RTN3, SCAMP3, SF3B4, SLC20A2, SNX3, SUN2, TECR, TFB1M, TMEM109, TMOD1, TOPBP1, TP53I3, TPRKB, TUBB4A, UBL5, VAV2, VGF, VPS39, VPS52, WDR4, YWHAH, ZMYM4
Column: EMMM-11-e10058-s003.xlsx-Dataset_EV1-IBL-302_only
Caption: cell death (e.g., CASP3), and cell cycle (e.g., CDK6 and CCND1; Fig 7A–F and **Dataset EV1**)  Dataset EV1  Click here for additional data file

Paper: PMC6685085
